Paper: PMC9968750
Gene lists read by software from the paper's tables and supplementary files (Rummagene). Names were converted to human gene symbols, whatever the organism studied; row order is not kept.

Column: Table5.DOCX-0-gene
Caption: Click here for additional data file
Genes (7): POU4F1 ASIC2 BCAN BOLL WRAP73 TRIM58 DDX25

Column: Table2.XLSX-Aging-associated_DMPs-Unnamed_15
Caption: Click here for additional data file
Genes (16): HOXB2 HOXB4 ACRBP HOXB3 EN2 IL20RA LRTM2 ESM1 BICDL1 NDUFA11 SSBP3 SERINC2 ABCG2 NKX6-1 SEMA4D SPG7

Column: Table1.XLSX-Result_Supp_GSE_validation-Unnamed_3
Caption: Click here for additional data file
Genes (88): TLL2 TRH MAPT LHX8 KCNA3 RGS17 HOXD12 CLEC14A INA TLX1 SLC7A14 CYP26A1 SIM1 ZSCAN18 SKOR1 MMP9 ILDR2 ZNF154 SLC22A16 GRM6 PLPPR3 HBQ1 TRIM58 ZNF177 DRD5 ZNF283 PRRT1 NKX3-2 RGS22 RYR2 PIGB WRAP73 SPAG6 VAX1 NPTX2 EVX2 FOXD3 PCDHGA4 LHX1 FLT4 TBX15 CYP1B1 ZIC1 FGF8 DDX25 LMO3 TBR1 ALX3 ZIC4 ZSCAN1 ASCL4 BCAN OLIG3 DUOXA2 TBX20 BARHL2 NOL4 ZNF529 POU4F1 OSR2 KCNS2 NID2 SIX3 AEBP1 EVX1 COMP CRYGD MSX1 FOXG1 VSTM2A PTPRE CPXM1 GPR25 TRIM71 HOXD3 HOXD9 BOLL TNR HOXA9 ASIC2 ADAP1 TLX2 USP44 DEFB135 SIAH3 NPAS4 SLC26A4 PRDM13

Column: Table3.DOCX-0-Gene
Caption: Click here for additional data file
Genes (27): ALX3 POU4F1 EVX1 DDX25 ZSCAN1 ILDR2 HOXA9 SIM1 SPAG6 VEPH1 TLX2 OSR2 CTNNA2 NPTX2 ZIC1 LHX1 ZNF154 RGS22 BCAN CYP1B1 INA SLC22A16 TLX1 FOXD3 TRIM58 USP44 HBQ1
